Paper: PMC6753917
Gene lists read by software from the paper's tables and supplementary files (Rummagene). Names were converted to human gene symbols, whatever the organism studied; row order is not kept.

Column: fimmu-10-02182.nxml--Receptor
Caption: regulators of bone remodeling cell types, based on the combined efforts by various investigators (**Table 1**)  Influences of the most established chemokines on physiological and pathological bone remodelingCCR2CCR1, CCR5CCR4, CCR5, CCR1CCR3CCR6CXCR2CXCR1, CXCR2CXCR3CXCR4CX3CR1
Genes (7): CX3CR1, CCR3, CXCR2, CXCR3, CCR6, CXCR4, CCR2
